Paper: PMC6942434
Gene lists read by software from the paper's tables and supplementary files (Rummagene). Names were converted to human gene symbols, whatever the organism studied; row order is not kept.

Column: CAS-111-84.nxml--Gene
Caption: sequences of the primers used in the real‐time PCR experiments are shown in Table **1**  Primers used in real‐time PCR assaySnailABCB1ABCC1ABCC2ABCC3ABCC4ABCC5ABCC6ABCC10ABCC11ABCC12ABCG2ERCC1ERCC2XRCC1Mcl‐1BRCA‐1BRCA‐2MSH‐2MSH‐6TUBB3GSTγGT1GADD45αGADD45βE‐cadherinβ‐CateninFoxo3aSTAT3PXRCARGAPDH
Genes (18): ABCC5, ABCC2, ABCC1, XRCC1, ABCC6, GAPDH, ABCC11, ERCC1, TUBB3, NR1I2, ABCC3, ABCB1, ABCC10, ERCC2, ABCG2, ABCC4, ABCC12, STAT3
